Gene lists read by software from the paper's tables and supplementary files (Rummagene). Names were converted to human gene symbols, whatever the organism studied; row order is not kept.

Genes (6): IL13, IL18, IL2, IL4, IL5, IL6
Column: 13104_2015_Article_1488.nxml--Acronym
Caption: responsible for the recruitment of cells into sites of inflammation, were also measured (Table **3**)  Chemokines in Bayesian analysis networkCXCL2CXCL1CXCL5CCL2CCL3CCL5CCL11

Genes (7): CCL11, CCL2, CCL3, CCL5, CXCL1, CXCL2, CXCL5
Column: 13104_2015_Article_1488.nxml--Systematic_name
Caption: responsible for the recruitment of cells into sites of inflammation, were also measured (Table **3**)  Chemokines in Bayesian analysis networkCXCL2CXCL1CXCL5CCL2CCL3CCL5CCL11

Paper: PMC4589912
